Paper: PMC3515554
Gene lists read by software from the paper's tables and supplementary files (Rummagene). Names were converted to human gene symbols, whatever the organism studied; row order is not kept.

Column: pone.0049475.s006.xls-Sheet1-Unnamed_1
Caption: respectively (Welch's t-test P<0.001, corresponding FDRs 0.029 (P1), and 0.023 (P2)) (Tables S1 and **S2**)  Differentially expressed genes in P2. We used Welch's t-test for the comparison between ASD cases and controls. To identify differentially expressed genes in P2 dataset, significance of diagnosis (p(Dx)) and gender (p(Gender)) was determined by two-way analysis of variance (ANOVA) and follow-up Welch's t-test for each gender. p(Dx*Gender) denotes the interaction between diagnosis and gender effects for significance. A total of 469 unique genes were differentially expressed (P<0.001, corresponding FDR 0.023) as there were transcripts without official gene symbols (i.e., – in Gene field) and several genes have multiple Affymetrix IDs.(XLS)  Click here for additional data file
Genes (409): ZNF445 SOBP STN1 THOC3 WDR5B OR2B6 TNFRSF10B CCDC34 RAP2B SERTAD1 WDR12 FBXO7 BRSK2 DDX3Y PNRC2 CRELD2 STARD4 TMED9 FAM133B ZNF226 TMT1B AQP1 IFNLR1 TRIM56 PKD2 TIGD2 DENND2C NFYA RPL23 ZNF26 ZNF143 TCEA3 TSLIG3B NUDT9 MRPL50 HAND2 ESF1 CRYZL1 ZNF808 DTX4 LSG1 SLC35B3 URAD SACM1L UFM1 PRPF18 ZNF317 ANKRD26 TOPORS HABP4 FXYD1 SHH TUBGCP6 ATXN7L3B ZNF836 ZNF347 FEV PPP3R1 RLF CDH1 MED7 ZNF322 ZNF136 MARCHF8 MED4 CENPL ZNF594 FYTTD1 CUTC GPN3 ZNF776 GIMAP1 NIP7 ESCO1 HMBS SNRNP40 TSPAN16 CT55 HECW1 ZC2HC1A BBX TFAM IL27RA ERCC4 PCCA POLR3H CEBPG SLC6A9 TGM2 ZNF84 SNRPE CAMSAP2 MOSPD3 ZFP62 SHISA4 TRMU AKR1C1 MESP2 CYTH2 ZNF426 FOXI1 MIS12 KDM5D ARHGAP45 ANK1 SCAPER HSPA14 CDADC1 PCYT1B ZFP14 MYL4 RBM39 REXO4 CTBP2 RDH11 SUMO4 RETREG1 KANSL2 BEX4 EIF2AK1 ITPKB ZNF37A P2RX7 UQCRB ZFP30 AFAP1 HEBP2 TSPAN5 MYO1C ZNF117 RANBP6 UTY HNRNPH2 TP53RK C1QL4 LSAMP TOMM20 NUP35 ARL4C ZNF514 RBAK ZNF17 ATF1 TIGD1 BUB1B NFIX TRIM52 ACTR8 HSP90AB1 RNF6 ZNF564 RNF168 TEKTL1 SLC35H1 MSH2 PALS1 ANXA2R CD244 VSTM2B HMOX2 LRP6 RPL7L1 RAD23A PDX1 TSR2 DNAJA1 WDR73 RNF125 AK2 ZNF397 GIMAP7 E2F2 HEXIM1 FBXO31 TTC5 PLEKHB2 LONP2 FXR1 RANBP10 PERM1 SOST DNAJB6 SRSF9 TACO1 DRG1 ZNF791 ZBTB43 ZNF780B USP9Y EIF5A ZNF799 MBLAC2 ZNF195 RPS4Y2 ADRA2C EPB41 CHD3 TUBB2A TICAM1 ALDH3A2 GTF2F2 TATDN1 CARM1 ZNF540 RFC2 LAT2 RBM8A UGDH GALK2 ATG7 POLL GSPT1 MTF2 CCDC47 MISP R3HCC1L ZNF141 GIMAP8 ZNF830 PRPF38B SPACA9 FAM169A NOG HNRNPH3 RIPPLY2 BCL2L1 ZNF611 GALNT4 ZNF740 AHSA1 TADA2A MICALL2 ZNF200 RENBP CSTF2T UBXN2A HNRNPA0 BTBD10 LYRM2 ACAD8 CENPM PSMF1 RPA2 ZNF852 KIF3A KNOP1 SPOCK2 RIT1 MED28 MAPK13 TIGD7 MKRN2 GOPC STIP1 CYREN CFLAR BCDIN3D SUGT1 EXOC6B HDDC2 STX16 LRRN3 ETV3 ZNF770 ENOPH1 TTC19 ZNF701 ASPHD1 SOX18 PPP1R8 C15orf61 JRKL BHLHE23 RBM12B RIC8B ZNF443 EIF4A2 PSPC1 ZNF146 ZNF518B TRIM68 FNTA ATRX PPIL4 MSANTD4 ALG11 PAIP2B MAP2K6 SLC39A7 CCDC144A RNF145 CWC27 RUNDC3B WDR89 MYOM1 SOX5 BAG5 BARX1 ALAS2 PTMS CATIP OTULINL ZFY ZNF224 ST8SIA1 PNN HOXB1 STX4 MRFAP1L1 SMOX LUC7L3 ZNF350 COX19 PSMB5 SDHA EIF1AY COG4 COA1 SGPP2 DNAJB14 KLF1 ZNF431 WNT3A YES1 LMO1 TGFBR1 ZNF28 FER CNPY4 GPR146 TIMM8A ZNF600 GLRX5 PEX3 GIMAP4 UCP2 ENGASE ROCK2 ING4 DYNC1LI2 HSCB ARMCX3 MYLIP DHRS4L2 RSF1 ARID4B GRAP2 SIRAL1 ABCD4 NGEF C11orf58 STX2 MAGED2 RPS16 SNW1 SPART RBMX2 PLCG1 ZNF765 NT5C3B HMCES ZNF721 FARSA ENTREP3 PLCH2 MTERF4 ANKRD30A RTCB MOAP1 SLC4A1AP ZKSCAN1 ZNF79 HNRNPA3 ZNF420 SPANXN3 ZNF283 BRF2 ZNF763 MTERF2 ZNF14 HOXD3 DHRS3 METTL6 POLR1E OSBP2 VMA12 ZNF550 RPS4Y1 ZNF569 MTERF1 IMP4 SMIM15 BCAP31 H4C16 PITX2 TASP1 EEA1 ZNF286A SRSF6 RPS3 CRLF3 MYBL2 GPRASP1 POLR1A RBSN SRP9 MRM3 CWF19L2 OTUD3

Column: pone.0049475.pdf-1-Unnamed_0
Genes (12): ZMAT1 LBR HNRNPA2B1 RBBP6 CREBZF MED23 CDC50A ZDHHC17 KIDINS220 ZNF12 SPATA13 SULF2

Column: pone.0049475.s005.xls-Sheet1-Unnamed_1
Caption: and P2 datasets, respectively (Welch's t-test P<0.001, corresponding FDRs 0.029 (P1), and 0.023 (P2)) (**Tables S1**)  Differentially expressed genes in P1. We used Welch's t-test for two groups comparison, and one-way analysis of variance with Dunnett's post hoc tests to find significantly changed genes in autistic disorder (AUT), PDD-NOS (PDDNOS), or Asperger's disorder (ASP) compared to control group. We corrected p values for the multiple comparisons by calculating a false discovery rate (FDR).(XLS)  Click here for additional data file
Genes (479): KRT40 SULF2 LRIG2 UBE3B POLI SORL1 KBTBD11 ZNF514 MSL1 UBQLN1 PRDM10 KIDINS220 SRSF8 TP53INP1 CLTC PCF11 EIF4G2 UTRN LBR ROCK1 CRY1 ADAM9 BLTP1 SEC24B ALCAM SPG11 AHR HERC4 SLCO4C1 UGGT1 PPP3CB VAPA PNISR SLC19A2 ZNF644 LRP8 ZBTB38 SCAF8 TBC1D23 ICE1 ZNF879 NBEAL2 ZNF780A SPAST PHACTR3 MGAM FAM107B SETX TRIO FNDC3A GPR107 CCDC18 GIT2 GAA DDX55 AQR HARS2 STK38 MAP4K5 CYBRD1 MRC1 AZIN1 WASHC4 ZNF333 MAN2A2 NUP153 SFMBT2 LRRC8D TENT4B IRAG2 ZNF439 CSNK1D RMND5A PLPP6 PARP4 MANBA GOLGA2 R3HDM2 CERT1 STK38L ZNF354A AP1G1 MS4A6A OSBPL8 SETD5 LIFR NCOA1 CYP2S1 AGTPBP1 TOR1AIP1 SH3KBP1 LAMP1 POLR2B ZNF217 MAPK14 INTS6L PNN RASA1 TSKS FAR1 C2CD5 OSGIN2 CORO1C AFTPH WDR44 TGFBI PCSK5 DDX3Y ORC2 GALNTL5 NFE2L2 CCNT2 R3HCC1L KLHDC1 ZNF322 PPP1R12B PTBP2 ATP6V1A PELI2 IL6R TBC1D14 JAK1 WDR7 ZKSCAN4 MAP2K1 DOCK10 RASSF2 FBXO34 RCOR3 BOD1L1 DDX3X SLA ANKRD27 UBR5 ZNF33A VPS26C GCNA CREBBP GNAQ SACS ATXN7 FAM133A ZNF763 DYNC1H1 HSDL1 RBL2 IVNS1ABP ZNF700 STX7 ZNF493 CNOT4 PTPN12 SLC9D1 PPT1 PAXBP1 RNF145 PURB UBE2D3 KCNK3 IGF1R ATRN ZNF507 PTPRC RRAGC DNAAF11 CHN2 ATP11C PCGF3 FAM217B EXOC4 SYNJ2 DCP2 RALGAPB ARHGEF3 CGGBP1 CTSD KLF5 SEMA4D PDCD6IP YTHDC1 ERCC5 CPD USP9X MAP4K4 JADE1 ABCC1 NCOR1 ARRDC4 LRRC37B MEGF9 IFNAR2 MED23 ANTXR2 NFYA FHIP2A U2SURP PDXDC1 ADAM10 CEMIP2 ZNF445 WAC DOCK8 FAM161A VPS13C ZZEF1 TM9SF2 ZNF20 MSL2 SIRPA RPS6KA3 ZC3H4 CLINT1 ZNF117 YWHAG MIDEAS DOCK11 KDM7A IREB2 PPP1R12A KLF3 MCFD2 PXYLP1 PPM1B ZNF518B NPPC CRK HAL KIF5B ZNF548 SYNJ1 YES1 SIN3A ANKRD49 AHCTF1 NIN EIF3A SREK1 AHNAK AVL9 RNF111 ATF6B ANKRD12 HNRNPA2B1 GRIPAP1 NLRP1 RBM25 CLHC1 PIK3CD ZMAT1 ERMP1 VAV3 KMT2C CNTNAP3 MYO5A ING5 UTY NGEF KBTBD6 ARMCX3 ITGB2 ARAP1 DNMBP HIPK3 RASSF5 KAT2B PCMTD1 CHPF2 HEXB LY75 STRN3 MAP3K5 ZBTB44 SENP6 OXSR1 RBBP6 CRKL JMJD1C RELCH LYST EGLN1 SERINC3 RAD50 ELOVL5 ZNF292 HK2 CCDC141 ACTR2 HECA ARAP2 PELI1 NADK2 RAB21 TUBB2A SYNRG USP15 ANOS1 TMEM87A TM9SF3 PSIP1 GPCPD1 PSME4 GNAI1 UBR2 CEP120 RNF103 PRPF40A ZNF516 ABCB1 PICALM DMXL1 SSH2 NCOA6 ZBTB18 DUSP15 SH2B3 SEC23IP CLIP4 TRERF1 FOXN3 TMX4 CAND1 FIGNL1 ZNF45 ABHD3 APPL2 ZXDC ZNF268 PAN3 EPS15 SLC30A1 SNX27 KLHL2 PKN2 ZBED4 ZBTB26 RNF44 IQGAP2 PREX1 PLCL2 TRAPPC6B NAA16 NKAPL GNA13 CD1D STK10 TFCP2 RAB22A DDX42 STAG2 GATA2 LSM14B CREBZF TOP2B RNF144B ITPRID2 H6PD RLF NLK ARFGEF1 CDK17 MGAT4A TRIP12 ZNF592 STXBP6 KCNE3 DOCK2 TMBIM1 SETD1B TIAL1 AVIL CDC50A FABP2 SEPTIN8 ZFYVE16 DAPK1 PARP8 CCNL1 CD9 SMCHD1 AFF2 THOC2 TAOK3 SNRK MTMR12 MAML1 CSF2RB PTPRE RAB5A STK39 NACC2 SLAIN2 KBTBD2 CD44 CLK4 JRKL MLLT10 WIPF1 ADNP ZFP36L2 MAPK8 ZNF540 TIGD1 RAB3GAP1 TP53BP2 CNTRL NUP50 KIAA0232 ARID4B WAPL OR10A4 HNRNPU DDX5 CBX4 RUNX2 CMYA5 BCL2L2 TET2 JAML RICTOR ARHGAP26 TRIM17 DNAJC13 PPP1R15B GLIPR1 ZCCHC14 DNAJC3 SPATA13 ADAM17 ZMIZ1 FCHO2 KIAA0753 MYSM1 SCYL2 PPP1R21 CLIP1 TRAPPC10 ZNF12 ZDHHC17 SPDYE1 CD302 PIK3CB PCNX1 OR1G1 CTBP2 SP3 MOGAT2 OLFML3 MAML3 FRMD4B SH3BP5L IL17RA NIPBL ZC3H13 PLCL1 ITGAV SUSD6 EPC1 THAP6 MTERF2 ENTPD1 PECAM1 SLITRK3 CCR2 NOL8 FOSL2 HADH KDM2A MTMR10 MAPK1 PPFIA1 CAB39 TTC14 RESF1 ARHGAP19 IRF2BPL MED1 NPC1 SPOPL PRKDC

Column: pone.0049475.s008.xls-Sheet1-Unnamed_1
Caption: it to evaluate the independent dataset, P2. The 55 significant genes are listed in **Table S4**  The predictor genes for final prediction model. The differentially expressed genes were ranked by AUC, and top 55 genes were selected to build the final prediction model. Affymetrix IDs represent the transcript IDs of Gene ST 1.0 array. Welch's t-tests were used to calculate p-values, and false discovery rates (FDR) were calculated as described in Storey and Tibshirani.(XLS)  Click here for additional data file
Genes (54): SERINC3 SSH2 PTPRE ZFP36L2 MEGF9 RNF145 TRIP12 RMND5A AHNAK CD9 RBL2 KIDINS220 ZMAT1 ZDHHC17 MGAT4A ZNF12 DNAJC3 HNRNPA2B1 DDX42 BOD1L1 ARFGEF1 KCNE3 CEMIP2 CAB39 SNRK ZNF548 KBTBD11 IVNS1ABP PNISR MYO5A STK38 PNN SIRPA ADAM10 MAPK14 CNTRL ZNF516 MAN2A2 CERT1 RPS6KA3 KLHL2 NUP50 NBEAL2 SULF2 IFNAR2 ZNF292 NCOA6 SUSD6 ROCK1 CREBBP SLA UTY MTMR10 TBC1D14
